Paper: PMC11016909
Gene lists read by software from the paper's tables and supplementary files (Rummagene). Names were converted to human gene symbols, whatever the organism studied; row order is not kept.

Column: mmc7.xlsx-Table_S3-Unnamed_0
Genes (398): PDC, CHRM1, SLC14A1, ATXN1, TMEM40, PECAM1, EPHA6, DYSF, TMA7, INSIG1, ZNF503, CDK15, ZNF546, PLCB1, SNRPG, CNN1, BTG3, CSTB, TCP11, SLC45A1, SLIRP, GOLGB1, CIRSR, CACNA2D4, A1CF, ATP5ME, DENND2B, ARL5C, TSGA10IP, CIITA, GDF5, NPR3, MORN3, VRTN, ANK2, ANKRD55, NOTO, CCDC198, MMP20, SLC2A5, TCEAL7, FBXW10, NFIA, MAST4, ATP1A4, ZFPM2, SLA2, ARMC7, PDE3B, TENT5A, MYC, NDUFA1, UGGT2, IL23R, IL19, TRDN, EDA, TEX11, TMEM233, TUBB8, EXOC3L2, NDUFS5, TEX53, GREP1, SERF2, LRP3, NUCLEOLIN, SOD1, CPXM2, NDUFB2, HTR4, CCDC192, ARMH2, IER2, TNFRSF13B, KCNB2, ASMT, CD14, CA2, LRRC74B, ARSI, IL2RA, DUSP1, TIPE1, KLHL1, PTMA, DTNA, KCNJ10, TBC1D8, CALR, RAB37, EFNA5, TUBB, FYTTD1, SLC22A10, CCDC190, BRD10, ABO, ABI3, MAFF, BANK1, IL34, GRIK1, LDB2, FTH1, SPMIP11, NRXN1, LOXHD1, ALDH8A1, MYL6, H3C2, ATP2C1, ERBB4, DBI, SLC25A17, CLDN2, TIAM2, GSTM5, TGM4, TMEM184A, MLLT3, H1-4, GLA, GIPC2, SLC14A2, ADAMTS1, H3-3A, CACNA1A, PPP1R15A, SLC44A4, TMIGD1, USPL1, BHMT2, SMPD4, MYOF, RXFP1, DDIT3, RPL7A, SMIM23, ASPM, ID3, SLC22A8, IL12RB1, MYOZ2, IMMP2L, SLC22A25, SNTG1, PARD3B, ARHGAP36, MCMDC2, IDI1, FUT3, PEBP4, RPL36AL, BNIP3L, ROMO1, HDX, RGSL1, JPH2, CCNB1, GFM2, TP53BP2, NEK11, GUCY2C, ATCAY, LGR6, GYS2, KLHL35, PBX3, EIF5A, CTH, BPIFB1, IKZF3, ART3, DENND4A, RASL10A, IL9R, GLT1D1, NLRP9, TMEM178B, CALM1, IQCH, KCNE4, RPL26, LRP1B, ATP5MK, ERCC6L, C12orf57, CSRP2, COXFA4, SLC28A1, PLEK2, RNF222, ADAMTS12, SOX4, ENPP6, ELOB, LYST, RDH12, TVP23A, GPR158, ID2, UNC13A, PRKG1, FUZ, TMPRSS9, NDUFB10, HSP90AA1, GALNT8, FMR1NB, CDKN1C, NTRK3, KLF12, MT-ATP8, ANPEP, COX6B1, SLC7A7, OTOGL, DNAH17, CCDC83, HMGB3, OTP, HJV, HERC4, LMO2, CROCC, RIPOR2, TMIGD3, HSPB1, SDK1, UPK1A, LDHA, CLDN10, RPS8, GABRR1, SULT2A1, H3-3B, NDUFA13, CNTN2, GPC6, GABRG2, SLC26A3, BEX3, PDE4C, GNA14, KPNA2, MARCHF10, H1-2, BACH1, CAMKMT, MUC19, FAM20A, CYP3A4, GARIN2, ATP5MF, ERCC1, UQCR10, NYAP1, BNC1, TLE6, CLDN6, IL31RA, KCNQ5, MT1F, ARID1B, DOC2B, CAPN12, CENPQ, L3MBTL1, CDH22, GPC3, MAP3K11, CCSER1, HAUS2, CDC20, KLHL3, ME3, GRHL2, FRMPD4, DGKB, PADI4, TGM2, TENT5B, TPH2, AP1M2, NLGN1, AMOT, CYP1A2, MDGA2, CACNB4, MOV10L1, LAT2, HNF1A, TF, RSPO3, SHBG, FAT3, TMEM92, KIAA1755, ADRA1A, SEC61G, ITGAM, GARIN1B, MOB4, SELENOS, KRT19, CHRNA6, RBMS3, DCC, AMELX, PLA2G10, UQCRB, TMEM229B, FABP5, GABRB2, NPHS1, POLR2L, ZGRF1, ANKUB1, HIBCH, PTPRG, MYBPC1, PLA2G6, ACSM1, GPHN, SCFD2, PID1, TDRD5, DDIT4, SERHL2, DTL, PDIA4, TNIK, KBTBD12, DNAJC3, TMIGD2, CRLF2, FER1L6, CALCB, SAMSN1, LTBR, PLCD4, HBZ, PLP1, BRAP, SLC22A1, RPL36, APRT, AURKA, LGALS1, TUBA4B, SLC43A3, CLK1, SPACDR, ADAM33, SHC4, ARHGEF15, BIN2, CCL25, BCAS3, RGS7, PTTG1, TTLL9, KIF9, CLEC5A, TICAM2, UBE2C, RPL22L1, STMN1, CDCP1, AMPD3, RPS24, TGFBI, GLRA1, NHP2, TNFRSF12A, CACNG3, VIM, RELN, RHOH, TSC22D3, SLC35F1, MGAM, CKB, CNR2, PDIA6, SLC13A3, CALM2, BLNK, RIMBP2, DNAJB9, CWF19L1, ATP1A2, HMCN2, DACH1, SGIP1, PACSIN1, DIAPH2
